Source: Rummagene, which extracts columns of genes from supplementary tables. Genes are given as human symbols even where the study used another organism, and not in the table's order.

Genes (7): TNIP3, TCN1, AIM2, SPRR2F, TRIM15, TGM6, S100A9
Column: 41065_2021_Article_186.nxml--Genes
Caption: By analyzing the methylation modification differences between psoriasis and controls, we obtained **1**  The CpG Probe with top 10 AUC valuesTRIM15TGM6TCN1AIM2TNIP3SPRR2FS100A9

Paper: PMC8210373
